Source: Rummagene, which extracts columns of genes from supplementary tables. Genes are given as human symbols even where the study used another organism, and not in the table's order.

Genes (5): ADAMTS5, LPL, NEURL1B, DCC, BAIAP2L1
Column: v1.xml-Table_4-Unnamed_4

Genes (5): DNM3, MYO18B, BSX, TAFA5, HNF1B
Column: v1.xml-Table_4-Unnamed_5

Paper: PMC10321021
